Paper: PMC9835819
Source: Rummagene, which extracts columns of genes from supplementary tables. Genes are given as human symbols even where the study used another organism, and not in the table's order.

Column: mmc5.xlsx-SuppTable4_GLYCOSAMINOGLYCAN-gene
Caption: we identified several gene sets that were significantly depleted in our screen (Figure 5A; **Table S4**)  Table S4. Gene set enrichment analysis, related to Figure 5Depleted gene sets in our screen, depleted gene sets in our screen versus mouse embryonic stem (ES) cell screens, depleted gene sets in our screen versus human hepatocellular carcinoma (HCC) cell line screens, and gene scores for genes in indicated gene sets in our screen, mouse ES cell screens, and human HCC cell line screens
Genes (15): B3GALT6, B3GAT3, B4GALT7, EXT1, EXT2, EXTL1, EXTL2, EXTL3, GLCE, HS2ST1, HS3ST3B1, HS6ST1, NDST1, NDST2, XYLT2

Column: mmc5.xlsx-SuppTable4_ANTIGEN-gene
Genes (24): B2M, CALR, CANX, CD74, CREB1, CTSB, HSP90AA1, HSP90AB1, HSPA2, HSPA4, HSPA5, HSPA8, LGMN, NFYA, NFYB, NFYC, PDIA3, PSME1, PSME2, PSME3, RFX5, RFXANK, TAP1, TAPBP

Column: mmc5.xlsx-SuppTable4_PROTEIN_EXPORT-gene
Genes (19): HSPA5, IMMP1L, OXA1L, SEC11A, SEC11C, SEC61A1, SEC61A2, SEC61B, SEC61G, SEC62, SEC63, SPCS2, SPCS3, SRP19, SRP68, SRP72, SRP9, SRPRA, SRPRB

Column: mmc5.xlsx-SuppTable4_SNARE-gene
Genes (29): BET1, BET1L, BNIP1, GOSR1, GOSR2, SNAP23, SNAP29, SNAP47, STX12, STX16, STX17, STX18, STX1A, STX1B, STX2, STX3, STX4, STX5, STX6, STX7, STX8, USE1, VAMP1, VAMP2, VAMP3, VAMP8, VTI1A, VTI1B, YKT6
